Gene lists read by software from the paper's tables and supplementary files (Rummagene). Names were converted to human gene symbols, whatever the organism studied; row order is not kept.

Genes (10): COMT, CYP17A1, CYP19A1, CYP1A1, CYP1B1, ESR1, GSTP1, PGR, SHBG, SULT1A1
Column: v1.xml-Table_2-Gene

Paper: PMC2732341
